Source: Rummagene, which extracts columns of genes from supplementary tables. Genes are given as human symbols even where the study used another organism, and not in the table's order.

Genes (15): CCL5 CXCL10 IL10 IL13 IL15 IL17A IL1RN IL2 IL4 IL5 IL6 IL7 IL9 TNF VEGFA
Column: v1.xml-TABLE_3-Ag_stimulated_cytokine_production_pg_ml; v1.xml-TABLE_4-Cytokine_production_pg_ml

Paper: PMC3891844
